Paper: PMC5891832
Source: Rummagene, which extracts columns of genes from supplementary tables. Genes are given as human symbols even where the study used another organism, and not in the table's order.

Column: nihms901523.nxml--5_minute_phosphorylation
Caption: delineate the signaling consequences of neuroligin-3 exposure in glioma, we utilized phophoproteomics (Fig. 2a, **Extended Data Table 1**)  Phospho-antibody array analysis in glioma cells following neuroligin-3 exposureLYNPLCG2FGFR1SHC1SYKNFKB1TP53DOK1AURKAEGFRRAF1RPS6KB1PAK2PTK2BMETJUNVEGFR2PLD1GAB2TNK2CCNE1ITGB3LCKBCAR1PXN30 minute phosphorylationCCND1FLT3FAK2MEK1EFNB1/B2/B3CDK1PLD2PTPN11CDH5ELK1GSK3APAK1ETKCRKMTOR
Genes (37): AURKA BCAR1 CCND1 CCNE1 CDH5 CDK1 CRK DOK1 EGFR ELK1 FGFR1 FLT3 GAB2 GSK3A ITGB3 JUN KDR LCK LYN MAP2K1 MET MTOR NFKB1 PAK1 PAK2 PLCG2 PLD1 PLD2 PTK2B PTPN11 PXN RAF1 RPS6KB1 SHC1 SYK TNK2 TP53
